Paper: PMC2902702
Source: Rummagene, which extracts columns of genes from supplementary tables. Genes are given as human symbols even where the study used another organism, and not in the table's order.

Column: v1.xml-Table_1-Gene
Genes (6): AKT1 ARRB2 BDNF COMT GSTP1 OPRM1
